Paper: PMC11336141
Gene lists read by software from the paper's tables and supplementary files (Rummagene). Names were converted to human gene symbols, whatever the organism studied; row order is not kept.

Column: 41467_2024_50470_MOESM4_ESM.xlsx-Fig_2A-Heatmap_EC50_in_nM; 41467_2024_50470_MOESM4_ESM.xlsx-Fig_S2F-Scattered_plot; 41467_2024_50470_MOESM4_ESM.xlsx-Fig_S16F-pEC50
Genes (5): SSTR1, SSTR2, SSTR3, SSTR4, SSTR5
